Gene lists read by software from the paper's tables and supplementary files (Rummagene). Names were converted to human gene symbols, whatever the organism studied; row order is not kept.

Genes (9): CD22, CD5, CD38, CD2, CD19, CD37, CD80, CD7, CD86
Column: CPD-20-6584.pdf-24-Target_antigen

Paper: PMC4296666
